Paper: PMC11409795
Source: Rummagene, which extracts columns of genes from supplementary tables. Genes are given as human symbols even where the study used another organism, and not in the table's order.

Column: 12890_2024_3249_MOESM6_ESM.xlsx-diff-id
Genes (46): AGER, ASPN, BPIFB1, CA4, CFAP43, CFAP53, CLCA2, COL1A1, COL3A1, COMP, CP, CPB2, CRTAC1, CXCL13, CXCL14, DDX3Y, DIO2, DNAH12, DSC3, ERICH3, FCN3, GPR87, IL13RA2, IL6, KRT15, KRT17, KRT5, LRRC17, MMP1, MMP7, MSMB, MT1M, MUC5B, PEBP4, PLA2G1B, POSTN, PROM1, RPS4Y1, S100A12, S100A2, SERPIND1, SFRP2, SLC6A4, SNTN, SPP1, ZBBX

Column: 12890_2024_3249_MOESM9_ESM.xlsx-string_interactions_short-node1
Genes (28): AGER, ASPN, BPIFB1, CA4, CFAP43, CLCA2, COL1A1, COL3A1, COMP, CP, CPB2, CXCL13, CXCL14, DDX3Y, DNAH12, DSC3, IL13RA2, IL6, KRT15, KRT17, KRT5, LRRC17, MMP1, MMP7, POSTN, PROM1, S100A12, SNTN

Column: 12890_2024_3249_MOESM9_ESM.xlsx-string_interactions_short-node2
Genes (26): CFAP53, COL1A1, COL3A1, COMP, CXCL14, DNAH12, DSC3, GPR87, IL6, KRT17, KRT5, MMP1, MMP7, MSMB, MUC5B, POSTN, PROM1, RPS4Y1, S100A12, S100A2, SERPIND1, SFRP2, SLC6A4, SNTN, SPP1, ZBBX

Column: 12890_2024_3249_MOESM10_ESM.xlsx-geneScore-id; 12890_2024_3249_MOESM11_ESM.xlsx-testGeneScore-id
Genes (9): ASPN, CA4, COL3A1, COMP, CRTAC1, IL13RA2, LRRC17, PEBP4, POSTN

Column: 12890_2024_3249_MOESM12_ESM.xlsx-ref-Gene_symbol
Genes (516): ABCB4, ABCB9, ACAP1, ACHE, ACP5, ADAM28, ADAMDEC1, ADAMTS3, ADGRE1, ADGRE2, ADGRE3, ADGRG3, ADRB2, AIF1, AIM2, ALOX15, ALOX5, AMPD1, ANGPT4, ANKRD55, APOBEC3A, APOBEC3G, APOL3, APOL6, AQP9, ARHGAP22, ARRB1, ASGR1, ASGR2, ATP8B4, AZU1, BACH2, BANK1, BARX2, BCL11B, BCL2A1, BCL7A, BEND5, BFSP1, BHLHE41, BIRC3, BLK, BMP2K, BPI, BRAF, BRSK2, BST1, BTNL8, C1orf54, C3AR1, C5AR1, C5AR2, CA8, CAMP, CASP5, CCDC102B, CCL1, CCL13, CCL14, CCL17, CCL18, CCL19, CCL20, CCL22, CCL23, CCL4, CCL5, CCL7, CCL8, CCND2, CCR10, CCR2, CCR3, CCR5, CCR6, CCR7, CD160, CD180, CD19, CD1A, CD1B, CD1C, CD1D, CD1E, CD2, CD209, CD22, CD244, CD247, CD27, CD28, CD300A, CD33, CD37, CD38, CD3D, CD3E, CD3G, CD4, CD40, CD40LG, CD5, CD6, CD68, CD69, CD7, CD70, CD72, CD79A, CD79B, CD80, CD86, CD8A, CD8B, CD96, CDA, CDC25A, CDH12, CDHR1, CDK6, CEACAM3, CEACAM8, CEMP1, CFP, CHI3L1, CHI3L2, CHST15, CHST7, CLC, CLEC10A, CLEC2D, CLEC4A, CLEC7A, CLIC2, CMA1, CMKLR2, COL8A2, COLQ, CPA3, CR2, CREB5, CRISP3, CRTAM, CRYBB1, CSF1, CSF2, CSF3R, CST7, CTLA4, CTSG, CTSW, CXCL10, CXCL11, CXCL13, CXCL3, CXCL5, CXCL9, CXCR1, CXCR2, CXCR5, CXCR6, CYP27A1, CYP27B1, DACH1, DAPK2, DCSTAMP, DEFA4, DENND5B, DEPDC5, DGKA, DHRS11, DHX58, DPEP2, DPP4, DSC1, DUSP2, EAF2, EBI3, EFNA5, EGR2, ELANE, EPB41, EPHA1, EPN2, ETS1, ETV3, FAM124B, FAM174B, FASLG, FBXL8, FCER1A, FCER2, FCGR2B, FCGR3B, FCMR, FCN1, FCRL2, FES, FFAR2, FLT3LG, FLVCR2, FOSB, FOXP3, FPR1, FPR2, FPR3, FRK, FRMD4A, FRMD8, FZD2, FZD3, GAL3ST4, GALR1, GASK1B, GFI1, GGT5, GIPR, GNG7, GNLY, GPC4, GPR171, GPR18, GPR183, GPR19, GPR25, GPR65, GRAP2, GSTT1, GYPE, GZMA, GZMB, GZMH, GZMK, GZMM, H2AC8, HAL, HCK, HDC, HESX1, HHEX, HIC1, HK3, HLA-DOB, HLA-DQA1, HNMT, HOXA1, HPGDS, HPSE, HRH1, HSPA6, HTR2B, ICA1, ICOS, IDO1, IFI44L, IFNA10, IFNG, IGSF6, IL12B, IL12RB2, IL17A, IL18R1, IL18RAP, IL1A, IL1B, IL21, IL26, IL2RA, IL2RB, IL3, IL33R, IL4, IL4R, IL5, IL5RA, IL7, IL7R, IL9, INKA2, IRAG2, IRF8, ITK, KCNA3, KCNG2, KIR2DL1, KIR2DL4, KIR2DS4, KIR3DL2, KIRREL1, KLRB1, KLRC3, KLRC4, KLRD1, KLRF1, KLRG1, KLRK1, KYNU, LAG3, LAIR2, LAMP3, LAT, LCK, LEF1, LHCGR, LILRA2, LILRA3, LILRA4, LILRB2, LIME1, LST1, LTA, LTB, LTC4S, LY86, LY9, MACF1, MAGEA11, MAK, MAN1A1, MANEA, MAP3K13, MAP4K1, MAP4K2, MAP9, MARCO, MAST1, MBL2, MEFV, MEP1A, MGAM, MICAL3, MMP12, MMP25, MMP9, MNDA, MROH7, MS4A1, MS4A2, MS4A3, MS4A6A, MSC, MXD1, MYB, MZB1, NAALADL1, NCF2, NCOR2, NCR3, NFE2, NIPSNAP3B, NKG7, NLRP3, NMBR, NME8, NOD2, NOX3, NPAS1, NPIPB15, NPL, NR4A3, NTN3, NTRK1, ORC1, OSM, P2RX1, P2RX5, P2RY10, P2RY13, P2RY14, P2RY2, PADI4, PAQR5, PASK, PAX7, PBXIP1, PCDHA5, PDCD1, PDCD1LG2, PDE6C, PDK1, PGGHG, PGLYRP1, PIK3IP1, PKD2L2, PLA1A, PLA2G7, PLCH2, PLEKHF1, PLEKHG3, PMCH, PNOC, PPBP, PPFIBP1, PRF1, PRG2, PRR5L, PSG2, PTGDR, PTGER2, PTGIR, PTPRCAP, PTPRG, PVRIG, QPCT, RAB27B, RADX, RALGPS2, RASA3, RASGRP2, RASGRP3, RASSF4, RCAN3, REN, RENBP, REPS2, RGS1, RGS13, RIPOR2, RNASE2, RNASE6, RPL10L, RRP12, RRP9, RSAD2, RUBCNL, RYR1, S100A12, S1PR5, SAMSN1, SCN9A, SEC31B, SELL, SERGEF, SH2D1A, SIGLEC1, SIK1, SIRPG, SIT1, SKA1, SKAP1, SLAMF1, SLAMF8, SLC12A1, SLC12A8, SLC15A3, SLC2A6, SLC7A10, SLCO5A1, SMPD3, SMPDL3B, SOCS1, SP140, SPAG4, SPIB, SPOCK2, SSX1, ST3GAL6, ST6GALNAC4, ST8SIA1, STAP1, STEAP4, STXBP6, TBX21, TCF7, TCL1A, TEC, TEP1, TGM5, TLR2, TLR7, TLR8, TMEM156, TMEM255A, TNFAIP6, TNFRSF10C, TNFRSF11A, TNFRSF13B, TNFRSF17, TNFRSF4, TNFSF14, TNIP3, TOP6BL, TPSAB1, TRAF4, TRAT1, TREM1, TREM2, TREML2, TRIB2, TRPM4, TRPM6, TSHR, TTC38, TXK, TYR, UBASH3A, UGT1A8, UGT2B17, UPK3A, VILL, VNN1, VNN2, VPREB3, WNT5B, WNT7A, ZAP70, ZBP1, ZBTB10, ZBTB32, ZFP36L2, ZNF135, ZNF165, ZNF222, ZNF286A, ZNF324, ZNF442
